Paper: PMC11804842
Source: Rummagene, which extracts columns of genes from supplementary tables. Genes are given as human symbols even where the study used another organism, and not in the table's order.

Column: ADHM-14-0.nxml-Table_1-Genes
Genes (7): ACAN, BGLAP, GAPDH, MMP13, RUNX2, SOX9, SPP1
